Source: Rummagene, which extracts columns of genes from supplementary tables. Genes are given as human symbols even where the study used another organism, and not in the table's order.

Genes (57): ADA AXIN1 CCL11 CCL13 CCL19 CCL2 CCL20 CCL23 CCL25 CCL28 CCL3 CCL4 CCL8 CD244 CD274 CD40 CD5 CD6 CDCP1 CSF1 CST5 CX3CL1 CXCL1 CXCL10 CXCL11 CXCL5 CXCL6 CXCL8 CXCL9 DNER FGF19 HGF IL10 IL10RA IL10RB IL12B IL18 IL6 IL7 KITLG LIFR LTA MMP10 NGF NTF3 OSM S100A12 SIRT2 SULT1A1 TGFA TNFRSF11B TNFRSF9 TNFSF10 TNFSF11 TNFSF12 TNFSF14 VEGFA
Column: 41398_2021_1668_MOESM1_ESM.docx-0-Unnamed_0
Caption: were exclusionary. A complete list of the inclusion and exclusion criteria is available in **Supplemental Material**  Supplemental Information

Paper: PMC8571388
